Paper: PMC9408967
Gene lists read by software from the paper's tables and supplementary files (Rummagene). Names were converted to human gene symbols, whatever the organism studied; row order is not kept.

Column: ijms-23-09283.nxml--Gene_Symbol
Caption: Research, Sydney, Australia. The list of utilized primers and related sequences is presented in **Table 1**  Human primer sequencesALPCOL1A1DSPPMSXOCONRUNX2CTNNB1CREBp38MAPKRACSMAD1SMAD4TGFWNT
Genes (10): COL1A1, CREB1, SMAD1, CTNNB1, SMAD4, DSPP, SPARC, BGLAP, RUNX2, AKT1
